Paper: PMC11232576
Gene lists read by software from the paper's tables and supplementary files (Rummagene). Names were converted to human gene symbols, whatever the organism studied; row order is not kept.

Column: pr4c00059_si_002.xlsx-CSF-peptide-table-Gene_Symbol
Genes (857): TANC2, CXCL10, YWHAH, VCAN, CACNA1S, MDH2, PSMA3, CRTAC1, APOB, CTSB, LTBP1, MAPK14, FETUB, COLGALT1, PSME1, ADGRB2, CUTA, PYGL, PFKL, SEPTIN6, B3GNT2, STXBP1, MYH9, PRMT1, SNX27, LTBP2, GBP1, ECM1, NFASC, COL6A1, TNFSF13, APMAP, NECTIN2, KRT1, ALB, ECH1, HSP90AA1, IDH1, HSPG2, EVL, SERPINF2, P4HB, SF1, ATG4B, GCN1, GOT1, AZGP1, CORO1B, FERMT3, FLNA, CNPY2, HSPA5, G6PD, CCT8, VASN, SEMA4B, ACADM, PPIA, FLOT1, DNER, DPP3, HBB, AGRN, CLEC3B, PKM, C8B, SPARC, JPT1, GSN, CHL1, MAP1A, IL12A, GLUL, SERPIND1, ESD, DDX17, SERPINC1, EZR, U2AF2, OLFM2, JCHAIN, CHI3L1, PPP2R1A, S100A8, LRG1, SEMA7A, SELL, PLS1, A2M, FGFR2, CARS1, CTSS, HPX, GDI1, FKBP15, CSF1, C1QTNF5, ACO2, TLN2, UBA1, EEF1B2, GOT2, NPEPPS, APAF1, CYFIP2, PARK7, RO60, PGLS, PPBP, RUFY1, PZP, HCLS1, DAG1, NRXN2, APOC1, IGLON5, ANP32E, EFHD2, CPA4, HSPA4, PTPRZ1, ACLY, CPM, N4BP2, COL2A1, NEO1, AHCY, FGL2, RACK1, ATP6V1A, NCAM1, FH, PSMB10, PGLYRP2, FLOT2, TOP1, RBP4, PGK1, USP14, RNH1, PLXNB2, F13B, VTN, SLC44A1, ANXA5, PSMA6, DCN, ALDH9A1, SAE1, KRT28, HSPA8, UGP2, CDA, ALOX5, SYT1, PCBP1, CPVL, HIPK1, CBR3, NIPSNAP1, BTD, VDAC2, DPYD, SCCPDH, VWF, CSF1R, SHISA5, GFAP, ITIH4, FCN1, C8A, PARP4, VSIG4, C1QC, CLIC6, IGFBP2, PGK2, CFL1, GCLC, PDCD6IP, CA3, LILRA1, MNDA, WDR1, PLP1, RCC2, MSLN, IL18BP, PTPRD, SPP1, C3, PITHD1, SFRP1, CORO7, GPC1, MSN, PCMT1, TNC, YWHAE, GDA, PYCARD, PLXDC2, IFI35, HAGH, AKR1B1, PTX3, GCA, PCOLCE, NRXN1, KLK11, SERPINA7, NCF4, CKB, ORM1, OAF, RAC1, C2, C16orf89, COPA, CFI, TARS1, STRN, ANP32B, VCL, PRL, SUSD5, FGG, RAB5C, CROCC, CHRD, KRT2, SERPINB9, GPC6, DNAJC13, GDI2, TALDO1, ICAM5, MINPP1, IGFBP6, ORM2, CNP, COL3A1, OLFML3, ELMO1, CD300LF, PAM, SPTAN1, CAPG, OSCAR, C4B, EHD1, HK1, RNASE6, PEBP1, FN1, PPCS, IARS1, SH3BGRL, SMS, TAGLN2, STC1, TTR, ABI3BP, PRG4, NADSYN1, EIF4A1, CLN5, LAMB2, APOL1, ICAM3, QSOX1, STK4, MAN2A2, DDAH1, PROC, NRXN3, COLEC12, RAB7A, MYO1G, ISLR, CPQ, TTN, ACTN4, SMC3, EFNB2, ENPP2, PTGDS, SIAE, HNRNPR, CHI3L2, PDIA3, SELENOP, NCF2, WFIKKN2, ATP5F1A, LSP1, TYMP, TNXB, EXT2, COPB1, CP, ATP2B4, NTRK2, COL15A1, SPTBN1, PON1, DCPS, TF, SPARCL1, NPC2, FUCA1, COPS4, RAB27A, PPP1CB, FMNL1, TNPO3, ACTR2, CDH11, SEZ6, AP1B1, ADA2, BCAM, CYRIB, VPS35, SLC3A2, AP2B1, DBH, UGGT1, PSMB1, CD81, ERP44, ASAH1, FAM3C, SERPINA6, DHX15, MAP1B, MEGF8, DNM1, PPIC, LRP1, IGFALS, HSD17B12, IGFBP3, EMILIN2, TOLLIP, PROCR, VCP, SYNE1, CAMK2A, CLSTN1, PADI4, RNASET2, ARPC5, PTPRJ, PPIB, NBL1, FSIP2, FLII, GALNT2, MELTF, CHST15, ARG1, F11, FBLN1, PLG, GLO1, CD163, GALM, CDH13, NPTX1, HNRNPD, LGALS1, C4BPA, CFH, DDAH2, ANXA6, IGFBP7, CCT7, PTPA, ICAM1, TMEM132A, CEACAM8, IGLL5, PGM1, C4A, ADGRL1, BSG, PKLR, MST1, ALDOA, SETD4, STXBP2, SDCBP, ABRACL, CLIP1, S100A12, CTSL, DNM2, SOD3, CFHR1, TPI1, HRG, CYFIP1, LRRN3, GSDMD, SERPINA4, SLC4A1, LMNB1, NENF, ENPP6, MMRN2, HNRNPC, LMAN1, KRT5, LDHAL6A, ITGAL, CTSG, DHX9, PRCP, LMNA, NCAM2, PRDX5, LRRC4B, PPA2, ITGB2, F2, NAPRT, AFM, LAMP2, LYZ, CEMIP, FGB, DYSF, ALDH4A1, FNTA, LHPP, PTPN11, ADAMDEC1, HNRNPA3, DERA, ATP5PD, TTLL12, VIM, CCDC88B, IFIT2, HSD17B4, ANXA4, CLU, PPP2CA, PSME2, CFB, HEXA, PFN1, COMP, HABP2, HMGB2, SF3B3, TXNRD1, SAA4, LDHA, IKBKG, LTA4H, PTPRF, F13A1, LAP3, TIMP1, GAS6, ADD1, ENO1, CPN2, GRK2, GGH, C5, TREM2, OMG, CAP1, CBR1, SEMA4D, ACE, C1R, RELN, SERPINA1, AP2M1, KRT10, GPR180, HNRNPUL2, NIT2, LTBP4, ACTN1, SHTN1, C6, KIT, CFD, PTPRC, HNRNPUL1, AGT, PLA2G7, DPYSL2, APP, RAB5B, CSK, ITGAM, IDH2, OMD, MCEMP1, CDH2, IGF2R, NELL2, CA1, PROS1, CPE, SERPINF1, EFEMP1, C1RL, NUCLEOLIN, NID2, FPR1, THEMIS, HSP90AB1, G3BP1, B4GAT1, PRKCD, LCP1, FBN1, KRT14, QPCT, NRCAM, CD209, CNTN2, PCSK1N, SERPINB6, CIB1, KHSRP, MVP, GNPTG, DKK3, CADM2, UCHL3, APOH, BCAN, PYGB, RAD23B, MMP9, CCT2, NUCB1, ARPC2, UBE2L3, IQGAP1, PLCG2, CLTCL1, GLG1, CLIC1, GNS, MPO, IMPA1, SERPING1, TXNDC17, FCN2, TIMP2, PSAP, HBD, DIAPH1, HSPD1, YWHAQ, AMBP, RAB11B, AEBP1, MMP2, ANXA3, NID1, CD14, ACTBL2, ARHGDIB, BST1, PICALM, ADISSP, PSMA7, LCAT, APOA1, TLN1, GMFG, MRC1, KYNU, GM2A, RPS8, LAMC1, FGR, LAMA2, H4C1, MAPT, CNTN1, ACOX1, GNA13, EEF2, MACROH2A1, TRIM25, OTUB1, EEF1G, STK10, SEZ6L2, SEMA4A, NAE1, SERPINA10, PROZ, CHIT1, EIF3B, KCTD12, NAGLU, CPB2, HLA-DQA1, VPS29, EPB41L3, PAFAH1B1, ATP1A1, ANXA1, CPN1, GC, KRT7, FCGR3A, BZW1, C8G, AMY2A, ATP6V1G2, RAB21, SEZ6L, IGFBP4, TKT, FBLN2, COL7A1, HSPE1, THOP1, ANKRD44, HNRNPA1, SEMA6D, HEXB, ME2, ANPEP, IL6ST, ITIH1, EIF3L, TMOD3, APOE, VGF, A1BG, POMGNT1, LDLR, CNN2, RPL5, CUL9, KLK6, APOA4, PGD, AXL, ART3, PLEC, LSM1, RNPEP, PSMD13, CTSH, PLCB2, H1-5, VPS26A, SCG3, NCBP1, ILF3, LTF, FBP1, HPRT1, F5, AP2A1, SHMT1, FRZB, COL6A3, NARS1, CST6, OLFML2B, GPX3, IGSF8, ATP6V1C1, TNR, COL1A1, VRK1, TCN1, CDC42, LRSAM1, NAMPT, CTSA, CNDP2, KRT9, LAMC3, TGFBI, B2M, CADM3, MAN2A1, THBS2, IFI16, CLTC, F12, CAPNS1, OGN, ANXA11, LYVE1, CADM1, GLRX3, ARPC4, C1S, FUCA2, APOD, APCS, TNPO1, THBS1, GAPDH, SOD1, THBS3, HK3, LAMB1, PSMB2, OSTF1, SND1, ATIC, PSMD7, EPHA4, CD55, ATP1B1, PNP, S100A9, PREP, COL6A2, MYL6, SPON1, FOLR1, CSTB, BGN, MYO18B, PGLYRP1, SIRPB1, INPP5D, PSMA2, PDGFRB, DNASE2, PDIA4, KLKB1, MXRA8, CEL, DNAJC9, TMED9, TCP1, FCGBP, LGALS3BP, LILRA3, STIP1, ITIH2, PLTP, CTSD, DOCK2, LDHB, SCG2, ABHD14B, H2AC1, PDIA6, LAMA4, PRKDC, SEMA3G, COL5A2, APLP1, TUBB, ECM2, PDXK, BPGM, TWSG1, CLSTN3, TCN2, UNC80, PRKAR2A, UBE2L6, GART, USP15, COL1A2, ACP3, SERPINB1, SCRG1, IL1RN, NCF1, GSTO1, CMPK1, SERPINE1, AP1M1, CHGB, SETD1A, LUM, C9, F7, UBE2N, DDR1, ALDH2, ANP32A, ADAM22, CNDP1, THBS4, COL18A1, COPS5, MAK, STC2, SIGLEC14, KNG1, FGA, SORL1, ALDH16A1, CD5L, NRP1, MCAM, MAN1C1, AHSA1, FAT1, MLEC, XRCC6, C7, ADSS2, AGA, RARRES2, SERPINA5, PTPN6, C1QA, LMNB2, AK1, HSP90B1, CD109, C1QB, FSCN1, CST3, ATP6AP1, ANXA2, LRRC59, AHSG, TMSB4X, SPOCK1, CAT, RAD21, GPI, ATRN, CD59, GNB4, VCAM1, RANBP1, PLOD1, SRP9, FSTL1, HSPA13, EXTL2, GLOD4, TPP1, LCN2, MAP2K1, LGMN, KPNB1, SERPINA3, RNASE2

Column: pr4c00059_si_002.xlsx-plasma-peptide-table-Gene_Symbol
Genes (256): CRTAC1, AFM, F10, FBLN1, F11, APOE, AMBP, VTN, VWF, CA2, PROS1, CCDC18, PZP, ANXA1, APCS, KEL, CPN2, NPC2, C4BPA, MNDA, KNG1, FCN3, ANPEP, CD14, TIMP1, IGFALS, A2M, MTPN, F9, SERPINE1, SYNE2, RBP4, RARRES2, DDI2, HGFAC, FGA, ITIH1, MCAM, F5, ITIH4, CCT8, TFRC, EXTL2, F12, SAA4, HBG2, NRP1, SERPIND1, ALDOB, FGG, BLVRB, CPN1, DBH, MYO18B, CD109, APOA1, AZGP1, THBS4, CHL1, SERPINA7, HABP2, APOC1, JCHAIN, SLC2A1, FN1, KRT9, MAT2B, PSMB1, SLC4A1, CP, FETUB, A1BG, AK1, TTN, LGALS3BP, C1R, F7, ANK1, ADD1, THBS1, HBZ, DNAH5, KLKB1, FCN2, IGF1, TUBB1, C1QC, PPBP, MASP1, SERPINA1, GLO1, KRT2, ALDOA, APOB, DPP3, CA3, ECM1, SERPINC1, ABHD14B, CNDP1, CFP, SPTB, CD5L, F13B, CA1, TNXB, CAT, GLOD4, LCP1, ABCC10, APOC2, PIGR, SERPINA5, USP14, CTBS, ITGA2B, MRC1, RASAL1, NCAM1, MBL2, SPARCL1, TF, C6, IGFBP3, PGLYRP2, ANK2, CFH, B2M, SERPINA10, SERPING1, BIN2, APOC3, ORM1, ALB, SELENOP, SERPINA3, DMTN, KRT10, PROC, PAFAH1B2, LRP1, GAPDH, FCGBP, IL1RAP, AGT, C1QB, ICAM1, PSMA5, APOC4, TALDO1, MAN2A1, C4BPB, FGB, PRDX2, ATRN, C1RL, LYVE1, SERPINF1, C4B, MYH9, LTBP1, MASP2, WDR43, STC2, YWHAH, TGFBI, APOH, APOF, PROZ, H6PD, CFB, SPTA1, PRG4, MSN, GSN, LTA4H, ADIPOQ, CFHR5, VCL, BCHE, GPLD1, F2, HNRNPA2B1, TLN1, PCYOX1, PF4, UBA1, VCP, HSPG2, SERPINA6, C8G, ITIH3, C7, APOM, HBB, PKM, VNN1, SERPINA11, HRG, HPX, PON1, SERPINA4, C5, CLEC1A, LOC102724971, IL6ST, PLG, APOL1, C1QA, TUT7, CLEC3B, C3, APOA4, CFD, LRG1, KRT1, F13A1, WDR1, C9, SERPINF2, MST1, C4A, IGFBP6, ACLY, APOA2, C2, CFI, UROD, HSPA8, AHSG, ADAMTS13, COLEC10, PTGDS, GPX3, ATIC, PCOLCE, HP, PGD, C8A, ITIH2, GC, HIPK1, C1S, UGP2, ZFYVE26, GP1BA, PNP, NEDD8, C8B, CLU, CPB2, TTR, HPR, IGF2, DPEP2, QSOX1
